Paper: PMC11182849
Gene lists read by software from the paper's tables and supplementary files (Rummagene). Names were converted to human gene symbols, whatever the organism studied; row order is not kept.

Column: 10549_2024_7316_MOESM5_ESM.xlsx-Sheet1-Unnamed_1
Genes (5): ERBB3, TP53, ESR1, KRAS, PIK3CA

Column: 10549_2024_7316_MOESM6_ESM.xlsx-Sheet1-Unnamed_1
Genes (5): FBXW7, ESR1, PIK3CA, ERBB3, TP53
